Gene lists read by software from the paper's tables and supplementary files (Rummagene). Names were converted to human gene symbols, whatever the organism studied; row order is not kept.

Genes (9): CCND1, CCNE1, FOXM1, GAPDH, MCM4, MYC, TYMP, TYMS, UHRF1
Column: ijms-27-01516.nxml-Table_1-Gene

Paper: PMC12898101
